Gene lists read by software from the paper's tables and supplementary files (Rummagene). Names were converted to human gene symbols, whatever the organism studied; row order is not kept.

Genes (29): BTC, CCL11, CCL2, CCL3, CCL4, CCL5, CCL7, CXCL1, CXCL10, CXCL2, CXCL5, IL10, IL13, IL15, IL17A, IL18, IL2, IL22, IL27, IL3, IL31, IL4, IL5, IL6, IL7, IL9, LIF, TNFSF11, TNFSF13B
Column: iai.00021-25-s0003.docx-0-Unnamed_0

Paper: PMC12234438
